Source: Rummagene, which extracts columns of genes from supplementary tables. Genes are given as human symbols even where the study used another organism, and not in the table's order.

Genes (15): INTS1, INTS10, INTS11, INTS12, INTS13, INTS14, INTS15, INTS2, INTS3, INTS4, INTS5, INTS6, INTS7, INTS8, INTS9
Column: jci-135-191729-s238.xlsx-Table_S1-Unnamed_6; jci-135-191729-s238.xlsx-Table_S2-Table_S2_Enrichment_analysis_of_de_novo_variants_of_INTS1-15_in_NDD_Related_to_Figure_1D_analysis

Paper: PMC12618080
